Gene lists read by software from the paper's tables and supplementary files (Rummagene). Names were converted to human gene symbols, whatever the organism studied; row order is not kept.

Genes (13): SNED1 JARID2 AGAP1 ARAP1 FRMD5 XRCC3 RELB KLHL29 HDGFL3 CYP51A1 LAMA3 VAMP8 DDR1
Column: 13148_2023_1449_MOESM7_ESM.xlsx-fdrs_Mann-Whitney_U_only-Unnamed_1
Caption: in success ratios between Phen1 and Phen 2 and “negative control” Phen4 (Additional file **7**)  Additional file 7. Supplementary Table 5. This table shows the raw data for each CpG and each Phen#, success ratio was calculated as a proportion of #successful SNPs for that CpG to #all SNPs associated with that phenotype group, Phen#. “Success” means that the distance between location of a SNP and location of the CpG is less than the stated max distance. Series of incremental distances from 50,000 bp to 1,000 bp were tested, and then compared across the phenotype groups. The one-tailed Mann-Whitney U test was used to compare differences in success ratios between Phen1 and Phen 2 and “negative control” Phen4 as shown in Table 4

Genes (14): HDGFL3 KLHL29 DDR1 XRCC3 CYP51A1 TTC9C SNED1 JARID2 FRMD5 VAMP8 LAMA3 RELB AGAP1 ARAP1
Column: 13148_2023_Article_1449.nxml--Gene
Caption: a significant enrichment of 2 genes related to GWAS on bone traits. In addition, 1**4**  Genes enriched for the UK Biobank GWAS signals associated with bone- and body size-related traitsGWAS: Bone traitsXRCC3TTC9CGWAS: Body size traitsVAMP8DDR1RELBAGAP1CYP51A1ARAP1KLHL29C6orf167;MIR548H3HDGFRP3JARID2LAMA3SNED1FRMD5

Genes (31): DDR1 KATNB1 HDGFL3 GATB RP1 SPECC1L SKP1 VAMP8 ARAP1 XRCC3 CYP51A1 OAZ3 SLC35F2 JARID2 LAMA3 TPK1 GPR158 SNED1 SMIM31 CDC42EP4 KLHL29 TCF3 RELB SMAD1 FRMD5 AGAP1 MAD1L1 KLC1 CYP2J2 ZNF880 CALD1
Column: 13148_2023_1449_MOESM4_ESM.xlsx-new_Table_2_Suppl-Unnamed_8
Caption: 30 CpGs had no associations with q-value < 0.05 in the dataset [33]. Remarkably, cg0**4**  Additional file 4. Supplementary Table 2. Validation of top 59 significant smoking-dependent CpGs in an independent multi-omics BMD study [33]. Significant q-values are highlighted in bold, while highly significant q-values are also highlighted in red

Paper: PMC10012449
